Paper: PMC7486186
Source: Rummagene, which extracts columns of genes from supplementary tables. Genes are given as human symbols even where the study used another organism, and not in the table's order.

Column: main.nxml--Gene_identification
Caption: differed significantly between patients with versus without ABMR (**Table 2**)  List of significantly upregulated proteins that segregated presence from absence of antibody-mediated rejection in the training cohort (N = 249)A1BGAFMAPOA1APOA4IGHA1IGHG4LRG1SERPINA1SERPINC1TF
Genes (8): A1BG, AFM, TF, APOA4, LRG1, SERPINA1, APOA1, SERPINC1
